Gene lists read by software from the paper's tables and supplementary files (Rummagene). Names were converted to human gene symbols, whatever the organism studied; row order is not kept.

Genes (22): BTG1, CDKN1A, CHKA, CLDN1, CPEB2, DTX4, ELOVL3, GLDC, GRK5, GSTM3, LRP5, MAP4K4, NMRK1, PDXK, PER2, PKLR, PPP1R3C, RNF125, SLC38A3, TUBB2A, TXNIP, WEE1
Column: mmc13.xlsx-All-Genes

Genes (16): BTG1, CDKN1A, CHKA, CLDN1, CPEB2, DTX4, ELOVL3, GLDC, GRK5, GSTM3, LRP5, MAP4K4, PKLR, PPP1R3C, RNF125, TUBB2A
Column: mmc13.xlsx-Blue-Genes

Genes (6): NMRK1, PDXK, PER2, SLC38A3, TXNIP, WEE1
Column: mmc13.xlsx-Red-Genes

Genes (7): CLDN1, FADS1, GALE, NPAS2, PRLR, PSPH, SLC39A8
Column: mmc14.xlsx-Blue-Genes

Genes (19): ACE, ACSBG1, ALDH1A3, ATP2A3, CCL8, FUT8, GNAO1, GPC1, GTF2I, GUCY1B1, ITGB4, MYH11, NOTCH3, P2RX1, PER3, POLR2A, PRKAR2B, SLIT3, VWF
Column: mmc14.xlsx-Red-Genes

Paper: PMC9420484
